Paper: PMC12508693
Gene lists read by software from the paper's tables and supplementary files (Rummagene). Names were converted to human gene symbols, whatever the organism studied; row order is not kept.

Column: CPR-58-e70042-s002.xlsx-Sheet1-Gene_names
Genes (24): ACTR2, BCLAF1, BLM, CAPZA1, CAPZB, DOCK4, EIF3E, EIF3I, ERH, GNL3, JAK1, KARS1, KPLCE, MAPRE1, MOB2, MX1, NAMPT, RABL6, RNF187, RPS5, SRP72, THRAP3, TMOD3, WDR77

Column: CPR-58-e70042-s003.xlsx-WDR77_NC-ID; CPR-58-e70042-s003.xlsx-WDR77_NC-gene_name; CPR-58-e70042-s003.xlsx-WDR77_NC-FPKM-ID
Genes (72): ADGRG1, ALDOC, ANKRD52, ARL15, BST2, CCL2, CERCAM, CIAO2A, CIMAP1B, CMPK2, CNOT9, COL27A1, CPA4, DRC10, EGR1, EIF3CL, EPSTI1, F3, FAM184A, FAM217B, GOLGA8B, GTF3C4, HAS2, HEG1, IFI44, IFIT1, ISG15, KDR, KLHL22, MAGED4B, MAGEE1, MMP1, MPZL2, MSANTD4, MX1, MX2, NDUFAB1, NPPB, OAS1, OAS2, OASL, PDGFRB, PPP1R3C, PPP1R9A, PRADC1, PTGIR, PVR, RAB30, RGL1, RGPD5, RND1, SHMT2, SLC16A14, SLC25A5, SLC4A8, SOCS3, STX1B, TGFBR1, TNFSF4, TSPAN13, WASF2, WDR77, WSB2, ZNF107, ZNF138, ZNF253, ZNF525, ZNF585B, ZNF606, ZNF680, ZNF708, ZNF761
